Source: Rummagene, which extracts columns of genes from supplementary tables. Genes are given as human symbols even where the study used another organism, and not in the table's order.

Genes (231): ANKRD11, LHX3, MYO6, PLOD3, VDR, CD151, ERCC8, GJB3, HGF, CHRNG, PRPS1, COL9A1, TYR, PDZD7, EYA4, PMP22, FGFR1, SCARF2, FTO, ADGRV1, NDP, SALL1, PEX7, DSPP, SOX2, TMC1, MARVELD2, TMPRSS3, LRP4, LMNA, GJB2, IGF1, CLCNKB, PCDH15, XPNPEP3, SALL4, HOXA2, MSRB3, PEX1, MYH9, DNMT3B, DIAPH3, POU4F3, DIAPH1, POLG, USH2A, KCNJ10, MPZ, RPGR, TMIE, GJB4, GJB1, GJB6, GRHL2, ABHD5, GLA, CRYM, COL4A4, CLRN1, TMEM126A, PTPN11, EYA1, SLC19A2, COL4A6, KCNE1, SLC17A8, IDUA, SLC29A3, NPHP1, POLR1C, SIX5, RUNX2, LRP5, VHL, JAG1, CHD7, PEX2, BCS1L, ESPN, SLC26A5, COL11A2, SIX1, SETBP1, TJP2, NOG, FANCA, POU3F4, AP3B1, COL2A1, MED12, ACTG1, PTPRQ, ZFAND5, GSDME, SNAI2, EDN3, CLCNKA, CCND1, KCNQ4, TRIOBP, SLC12A1, GDF5, KCNQ1, CLCN7, PAX2, COCH, ASPM, FOXI1, BRAF, ANKH, DCAF17, EDNRB, G6PC3, GPSM2, MYO15A, HOXA1, STRC, PJVK, SMC3, TCOF1, ERCC2, TTR, TPRN, FLNA, RPS6KA3, USH1C, COL4A5, ESRRB, SLC26A4, PDSS1, BMP4, OTOA, SPATA7, NF2, FGF10, COL11A1, OPA1, SLC4A11, MYO7A, NLRP12, PHF8, MTAP, WFS1, FOXC1, MYO3A, USH1G, SLC52A3, PHYH, SUCLA2, BTD, CCBE1, MYO1A, ALMS1, AMER1, GATA3, SMC1A, LHFPL5, UBR1, GFER, SERPINB6, ERCC3, COL1A1, MGP, ALX3, TFAP2A, TNFRSF11A, THRB, FLNB, KRIT1, CBL, TRMU, DNMT1, ATP2B2, SDHD, CHSY1, FGFR2, MITF, ACTB, FGFR3, NDRG1, FGF3, GIPC3, TECTA, SBF2, ARSL, RDX, GRXCR1, ABHD12, ACOX1, COX10, CLDN14, AIFM1, COL4A3, MYCN, TCF4, DMP1, ERCC6, IGBP1, SLC25A4, F2, NIPBL, POLR1D, GJA1, NOTCH2, COL9A2, MAN2B1, MANBA, DIABLO, PAX3, LOXHD1, ATP6V0A4, TYMP, MYH14, SOST, HSD17B4, PRDM5, WHRN, LRP2, ARHGEF6, SOX10, ATP6V1B1, COQ6, SMPX, TCIRG1, TBX1, KIF7, LRTOMT, OTOF, ERCC4, ILDR1, SEMA3E
Column: 12859_2014_6518_MOESM2_ESM.txt--The_Children_s_Hospital_of_Philadelphia
Caption: this was encountered in a hearing impairment subject whose causative mutation occurred within the CDH**2**  Additional file 2: Hearing Disorder Gene List. (TXT 1 KB)

Paper: PMC4117966
